Paper: PMC12146295
Gene lists read by software from the paper's tables and supplementary files (Rummagene). Names were converted to human gene symbols, whatever the organism studied; row order is not kept.

Column: fimmu-16-1555438.nxml-Table_1-Classification
Genes (13): CXCL10, CXCL11, CXCL12, CXCL13, CXCL14, CXCL16, CXCL2, CXCL3, CXCL5, CXCL6, CXCL8, CXCL9, PPBP

Column: fimmu-16-1555438.nxml-Table_1-Chemokines
Genes (7): CXCL1, CXCR2, CXCR3, CXCR4, CXCR5, CXCR6, PF4
